Paper: PMC11908169 (part 7 of 11)
Source: Rummagene, which extracts columns of genes from supplementary tables. Genes are given as human symbols even where the study used another organism, and not in the table's order.

Column: media-10.xlsx-EdgeR_vs_EVEE-HvC_Vermis_EVEE
Genes (342): BCAS4, CDYL2, CHST11, TENT5A, ARMC10, INO80E, SCAI, CDK14, RAB11FIP4, MBOAT2, AGO2, ZBTB34, SLC9B2, RNF24, ZBTB20, KRABD2, CEP20, OTUD3, NSL1, SREK1IP1, KHDRBS2, CCDC110, PGGT1B, CHDH, KCNQ1, PSD3, ZNF793, DBT, RGS17, ACVR2B, RRP15, VWC2, SYNC, NME9, SLC35G1, GUCY1A2, CEP78, NTM, CCDC57, TBC1D9B, METTL8, CRELD1, CADM2, CLVS2, ZBTB37, CSRNP3, STUM, C16orf46, TMEM120B, PTHLH, CASC3, SLC7A6OS, GPR12, COLEC12, MACROD2, THOC1, FBXO10, CDKL5, LDLR, CACNG8, RNF150, RIT2, PTP4A1, ACER3, TCEA1, OGFOD2, IMMP2L, BEGAIN, PTPN4, SPG7, ZNF23, RNF115, FUBP3, ILDR2, DCUN1D5, OTUD7A, GABRA2, FGF2, TTPAL, SLC30A4, ZNF664, LRIG1, FRA10AC1, YIPF4, CPT1B, SHISAL1, KSR2, SMG1, FADD, LCOR, MRPS18A, EFEMP1, CBARP, CDS2, WIPF3, GRAMD1B, KCNJ14, PPARA, FUNDC1, EAF2, PRC1, FOXP2, ARL3, ABR, ZDHHC21, TMED8, TRNAU1AP, ELP4, CHRM5, NIT2, AZI2, R3HDM4, CLYBL, SLC2A13, MSI2, CBX5, ACAP3, ARL15, CABLES1, ATP1A1, SLC35B4, ACADM, NFIB, MAPK8, EGFR, DENND10, ZC2HC1C, OXSM, ITGB7, LRP11, LSM12, HS6ST3, GEMIN8, CAMK4, FOXK1, MCF2L, CENPP, SRRM4, PPP2R5C, GPR87, FAXC, RND1, SLC4A5, CXCL17, LDLRAD4, ME2, CTSB, FUT9, ZWINT, PDE10A, IMPG2, FBXL13, SH3PXD2A, RBM38, SHOC1, NR2C2, FJX1, HIF1AN, IGFBP4, ZMAT3, BSCL2, KCNA1, HDHD2, FIG4, MAP2K6, XKR4, SLC43A2, GLS2, KCNG1, THSD4, NEURL1, DDX47, ANO7, ZRANB1, CTNND1, ACAD11, PLK4, BTD, NINJ2, FAM167A, NELL1, POU2F1, COL8A1, NTRK3, TNRC6A, PRKCA, C7orf25, VWA2, MINDY2, KAT5, PTAR1, B2M, SYTL1, ZNF483, GJC1, KPNA4, HCN2, TRIM66, GRIA1, ZNF385D, RORA, GK5, DEGS2, LSM11, ZNF410, RAB3C, SNX15, NUDT16, GPRIN3, FGGY, MFSD2B, NDUFA10, PLPP4, TPMT, LPCAT1, GLOD4, HEMK1, FAM3C, DNAAF10, EFHC1, KCNA2, RDH5, PCSK7, RTN3, TXNDC5, TMEM163, SYNPO2, ZNF124, AAK1, CYP20A1, CAMK1D, DGKI, CTSH, DUS1L, ATP11C, SLC39A1, CHPT1, CYB5R2, TFCP2L1, RAD54B, BCL2, CLN6, CNOT7, SLC35F5, MTHFD2L, PPP1R11, MGAT4A, FBLN2, ST8SIA1, SGSM3, ST8SIA3, POU2F2, SNAI2, USP8, ABLIM1, HS3ST4, RAB9B, MTMR10, ACOT11, RAB30, PCDH9, SHISA6, HEMK2, PDK3, MTX3, ZNF165, SYTL3, LPP, PELI2, TUBE1, SGCE, FSD1L, KREMEN1, JAKMIP3, PPM1L, SPNS1, MRTFB, MAP3K2, NHLRC2, PTPN14, PPM1A, IL17RD, KLF12, TOP3B, COX11, RAB24, KCNH7, GLRX, APBA2, CENPT, NES, CCDC92, TMIGD3, PRLR, SLC9A7, ZNF704, MPLKIP, BLOC1S6, PDE1C, NEBL, UVSSA, COBL, ZFPL1, OPCML, UTP4, SNRPD1, ZBTB41, IL1RAPL1, GPC6, MDM4, SRXN1, TCEANC, PAG1, ZNF337, EMC6, RFX3, PGPEP1, TXNDC16, NUP160, HMGCLL1, GLI1, ZNF382, PITPNA, FHIP1A, KCP, KIAA0408, SHD, OMA1, LSAMP, SEMA5A, HIRA, SIRAL2, GARRE1, KCTD10, NFIA, WHRN, NOXA1, ITGA8, PCCB, CREB5, SESTD1, PPM1H

Column: media-10.xlsx-EdgeR_vs_EVEE-HvC_Vermis_EdgeR
Genes (945): KCNT2, SLCO4A1, FGD2, SNRPD1, HSF5, CIITA, MINDY2, RAB2B, PHYHD1, SAMD12, MARCHF8, EYS, SLC24A5, LRIG1, SYTL3, NXN, VTI1A, SLC24A2, CEBPG, SNAI2, MRRF, CLNS1A, TMEM18, ASCL1, KLC3, UBASH3B, COL3A1, ENOSF1, ZFHX4, RANGRF, LPP, HS3ST4, DUS1L, MLC1, ADORA2B, GPR107, RIMS3, LOX, PTAR1, ROBO3, STAT5B, IGFBP4, F3, TMEM138, AFAP1, ANKRD54, COLEC12, CRIPT, RGP1, COX11, BCL2, ATXN7L3B, IGFBP2, SMG1, ADAMTS17, LSM11, METTL8, RAB24, FSCN2, CRK, ITGBL1, RPS6KA3, TMPRSS6, KSR2, USP43, TMEM106B, DOK5, KREMEN1, MAZ, TGFBI, GPC6, TBC1D9B, HINT2, CTDP1, DENND10, SCAMP1, HMGCLL1, PGGHG, RENBP, CYB5A, FLNC, SLC39A11, KLF13, ATG12, NMNAT2, SETD7, NINJ2, ZNF124, TRAPPC6B, PAGR1, CTDNEP1, ZMAT3, GREB1L, DLGAP3, STEAP3, MGAT4A, ZRANB1, SLC26A8, ALDOA, GJA1, PPM1A, APOBR, CZIB, ZNF793, LAMB3, PLEKHA8, RARRES1, IMPG2, SNN, FUNDC1, FIG4, IRAG1, HELB, RPL35A, PTPN14, ZBTB37, MCFD2, SRXN1, PDE1C, PCDH9, DACT3, CTSH, HAUS7, ZNF664, MTMR6, ARRB1, GPRIN2, PDE1B, PITPNA, SLC4A9, ZFPL1, HS3ST1, PARVA, COL6A2, SNW1, FRZB, ABHD13, PCBP4, SLIT1, SLC38A1, MFSD2B, LIN52, FRRS1L, ZC2HC1C, MINDY4, RDH5, SLC7A11, ELP4, LRRC9, IQCK, ME2, IL17RD, DRP2, JAKMIP1, NR2C2, IGF2, MRPS18A, FJX1, CTBS, ATL3, PCSK7, NUP160, DNAL1, KCNG1, CRELD1, COA1, NECAB1, PTPN3, TXNDC16, HNRNPK, PCCB, NDRG4, DBT, GAPDHS, RTN3, ILK, RBBP8, SLC9B2, GLS2, FAM89B, EPHA4, ARMC10, KCNJ10, FHIP1A, C9orf43, DCLK1, COL14A1, MAP2K6, NSL1, FAM167A, THY1, CD80, PRLR, RAB11FIP4, TM6SF1, LRP11, CMYA5, FNDC1, CREB1, FITM2, SLC4A5, CAMKMT, AP4S1, GPATCH2L, CARD14, LDB2, B2M, TRIM66, SAMHD1, MFAP3, CYB5R2, PRAM1, ATP1A1, MCF2L, PPP1R11, RPAIN, BTD, MYO7A, NETO1, FMN1, FGD1, TMEM120B, RNF130, SPRY1, SMOC2, GAP43, PIGL, SENP8, CCDC57, CCDC152, PHC1, CDYL2, POU2F2, AGPAT4, EHHADH, CHPT1, ZC3H3, SAP30L, SLC16A10, HS2ST1, VWC2, RANBP1, PTPN5, PCYT1A, PROCR, TBX18, SHOC1, EXD3, CD38, FBXO25, LYRM7, SSBP3, SLC30A4, DOK6, COL8A1, SEMA3C, ARL3, PTHLH, NES, POMC, ATP6V1C2, MIS12, DPP3, NAA60, TTPAL, NFIB, SAMD10, OMA1, GLRA2, CALCRL, STXBP6, HMBOX1, PRKCA, FXYD6, DUSP28, NOXA1, TRMT9B, THSD4, GARRE1, YIPF4, OGFOD2, CFAP92, CHKB, QTMAN, VPS26B, CTSB, MMP2, TCEANC, GARIN5A, SRRM4, RASGRP2, RBMS3, ACTR1A, KCNA1, CSRNP3, ST3GAL1, AP5M1, CARS1, CMTM6, ABCB6, MPLKIP, OPA3, CDKL5, ZNF71, ADAMTS18, PRMT2IP, CFAP418, ZDHHC23, HEMK1, ZNF23, KCNC2, RORA, MNMIP1, STS, HS6ST3, CIMAP1B, SERPING1, FUT9, SYN3, PIEZO1, C4orf50, MTHFD2L, RRP15, PNLDC1, RASSF7, DNAH10, IMMP2L, SYNPO, CCDC39, ANXA2, BOK, SCFD1, CHD1L, TNNC2, CES2, C22orf23, TEAD1, COBL, KLF12, R3HDM4, BICC1, CCDC73, SLC2A13, TOP3B, LCOR, SLC48A1, NEBL, ZBTB20, ADGRF4, LPCAT1, UBXN7, AZI2, SLC5A5, RFX3, C1orf159, SYNPO2, KLHDC1, LSAMP, SPG7, SLC23A3, NKD1, ACSS3, HSPA14, PCDH12, ARL15, CHRNE, FGF14, IFT27, PDE10A, TMED1, SLC39A1, PTPRJ, PDE6C, PSMB10, SREK1IP1, LRFN2, EFEMP1, WNT5B, C11orf96, TNFRSF19, AMPH, DNAAF1, GLOD4, FBXL13, ZNF81, PKD1L3, HSD17B11, TVP23A, CCDC93, NHLRC2, MTSS2, SLFN5, ENO4, MSANTD1, GFRA1, BANK1, PRKAR2B, CENPP, HERC6, ZNF382, FEN1, MYCBPAP, CBX5, ZNF337, FOXP2, CAMK1, ADI1, TTC36, CALY, C16orf89, ENOX1, FANCC, TMIGD3, CCDC187, CRAMP1, CLN3, KCNJ14, OPRL1, ACVR2B, VSTM4, EMID1, GFER, PAWR, SLC35F1, SHISAL1, MYO5B, PLEKHF2, INO80E, SYNC, TMEM74B, SGCD, PAIP2B, TCEA1, CA12, DSP, C1orf21, SEC22C, TMEFF2, XKR4, HHIPL1, RGS17, LRRC75A, CADM2, SH3PXD2A, ZNF385D, ADAMTS7, TRAM2, C15orf62, SLC9A7, PSD3, CHST8, ZBTB34, CRIP2, SNCA, CPT1B, FAM53A, FSD2, WHRN, TRIM17, SCAI, KLHL41, SHD, GLRX, TOGARAM2, FBXO10, DNAAF10, CDH4, GRAMD1B, PCGF5, SLC7A6OS, PARM1, GAS2, MMP16, PTER, NTPCR, SPTLC2, GPR85, PDGFC, PGPEP1, DLC1, COL1A2, KIAA0513, ZWINT, PTPN4, NT5DC2, TRNAU1AP, NOD1, RAB3B, GUCY1A2, SRP9, LPCAT3, ALPK3, ZNF704, CA2, TAGAP, DIRAS2, GRIA1, PDXK, LRP2BP, NME9, MRFAP1L2, BCAT1, APBA1, CASC3, RRP7A, SOX4, FKTN, OPN3, ITGA8, TRAF6, PPM1L, MAGOHB, NTRK3, SHISA5, TAX1BP3, ZBTB41, ABLIM1, INKA1, SUSD1, CLEC3B, MOB3B, MAD1L1, LIN7A, CAMK4, TNRC6A, PRDX6, SLC35B4, SDK2, ANO5, FAM219B, ZDHHC21, PTPMT1, ITGB7, RAP1GAP2, RNF24, PDK3, DOK3, SLC22A31, JPH3, ITPR3, MTX3, JAKMIP3, ARHGAP22, FADS1, CEP57L1, FRA10AC1, TAF6, TAOK1, CCNJL, RBM38, ACAD11, SERTAD2, FAM194C, KIAA0408, RAB3IP, LRATD1, GNG4, CD4, BLCAP, SAR1B, ZFAND3, EGFR, FABP7, RAD54B, ANKRD23, BNC2, TEKT2, FMOD, CEP78, CHDH, BSCL2, PPP2R5E, NUBPL, RBFOX2, GPR12, LOXHD1, RPS11, HEMK2, RAB40C, LSM12, SLC43A2, KAT5, C16orf46, TSPAN11, HCN2, SFRP2, UQCC2, ACOT11, SLC35G1, RASSF8, PCSK6, C1QTNF12, KCNA2, ABCA1, STPG4, MTMR3, OTUD7A, DGKI, SLC8A1, TSNAXIP1, SNX15, SGCE, ESR2, PPP2R5C, CACNB4, OTUD3, FBLN2, OVGP1, LRRC26, SRPK3, STX1B, MAP3K2, ITGA11, CCDC50, CLVS2, DCUN1D5, GPRIN3, TMEM200C, KCNJ6, MSI2, CCDC125, CYP2J2, FUT1, FGF22, FAM184B, ACADM, SLC13A4, TRDMT1, EMC6, LAG3, FSD1L, FAH, FGF2, ILDR2, OPCML, QKI, NDST4, CABLES1, NAALADL1, CDK14, KATNAL2, BEGAIN, RAB30, SLC35F5, PTRH1, EVPL, CCDC30, STK24, ATP11C, FANCM, MTRF1L, ZNF846, HYDIN, FBLN5, UVSSA, NTF3, TFPI, KPNA4, RNF150, ZNF214, HIRA, MAPK8, OXSM, LDLRAD4, GVQW3, LRRC66, ZNF410, ATP8B4, NUTM1, RNF182, NTN1, SLC25A44, VSIG8, CPXM2, CNOT7, TENT5A, CAPN2, NKAIN2, ZAP70, CREB5, TUBE1, SLC36A1, CFAP99, KCNN3, AAK1, XAF1, SAYSD1, PSMG4, DNAI4, PLD5, BDH2, CFAP221, CAMK1D, ST8SIA3, GNPNAT1, ATP6V1B1, TXNDC12, LATS2, B3GNT5, EHD1, DRC9, MYBPC1, ADGRL2, RNF144B, SGSM3, RCAN3, CACNG8, ATP2C2, RNF115, NEURL1, MCTS1, AMH, KCNG4, CLN6, ANO7, FBF1, COL28A1, KANK4, SYTL1, ZNF365, ORC1, RND1, B3GAT2, ARL5B, RIT2, ADCY7, BCAS4, APBA2, CLYBL, SOWAHC, CENPT, PCMTD2, FOXK1, MR1, TPMT, TMEM185B, ETNK1, PLXDC2, NEIL2, CATSPERG, PRX, ONECUT1, IL17RA, DDX47, DRC1, THTPA, ZNF165, NUDT16, ITGAX, CD160, MDM4, GPX3, SLC6A7, KRABD2, FUBP3, USP8, RDH12, CCDC92, HDHD2, GK5, NOS1AP, PTGS1, IMPA2, VWA2, WDFY2, ADAMTSL5, GAS7, MTMR10, SDSL, LDLR, KCNQ1, TMEM229B, PTBP3, OGN, C7orf25, BCAR1, STK17A, POU2F1, RIMKLA, PCP2, MOK, DKK3, GABRA2, BPNT2, BMP6, IL1RAPL1, NRROS, MISO1, SLC26A3, ADAMTSL3, MBOAT2, FGGY, NIT2, KIN, CDK6, TTC4, CHST6, EFHD1, PHACTR2, CHRM5, KHDRBS2, STUM, KDM4A, PRDM1, SPNS1, UTP4, GREB1, SNTB2, C11orf71, NDUFA10, HIF1AN, CASP6, ADARB2, ACER3, ELL3, SESTD1, PPARA, GPR153, KCNH7, EYA1, DCLRE1C, ECHDC2, VRK2, CPVL, TCF7L1, DNAH6, TMED8, COL1A1, PGGT1B, PLK4, AGBL3, NMT2, NELL1, RRH, GLI1, CCR10, PAG1, GJB2, ARHGEF18, PRC1, KCP, CENPM, SCRT2, MACROD2, BCL7A, GCA, ACAP3, SYNE3, DOK1, SMC1B, FCF1, TFCP2L1, PLCD4, SEMA5A, FHL5, CBARP, FAXC, DHDH, PELI2, DEGS2, AGO2, CXCL17, KCTD5, PODN, UHMK1, ACKR5, SLC43A3, RAB9B, NUDT5, MAPKAPK5, DCUN1D1, EAF2, PJVK, CHST11, NXPH3, SIRAL2, MAPK13, KCTD10, FAM3C, CREB3L2, GJC1, SGCZ, THUMPD2, CTNND1, RAB3C, ITIH4, ANKH, GPR87, PPM1H, ERICH2, THOC1, EXOC3L1, MAF, CYP20A1, PLPP4, GDNF, HSD3B7, KDR, GPX7, FOS, GEMIN8, PLEKHG4B, ST8SIA1, BLOC1S6, ANXA11, NFIA, F2, UFD1, ABR, CHRNG, SLC1A2, REEP6, MX2, TXNDC5, PTP4A1, FADD, IQGAP2, SRD5A3, ADAM33, MYADML2, ZNF541, CFAP119, IL1RAP, FGF12, RTKN, CDS2, SHISA6, ACAD8, EFHC1, HEYL, CCDC134, TMEM163, CHL1, CA9, PHF5A, MRTFB, ABCA7, CEP20, NTM, ZNF483, WIPF3, CCDC110, AKAP19, ALS2CL, C21orf91

Column: media-10.xlsx-EdgeR_vs_EVEE-HvM_LLH_EVEE
Genes (838): HLCS, ALS2CL, RASSF3, MAZ, EYS, NDUFAF6, ODR4, PHF7, TMEM106B, MVD, B2M, IGFBP2, NBN, IMMP2L, SNRNP48, GAS7, ATXN1, STK38, GABPB2, SLC4A5, CNKSR3, AK1, BBOX1, JPH1, INSM2, CYP1B1, COX11, FKBP1A, RAB27A, LAMB3, CENPP, GASK1B, CCDC152, DAB1, ZNF394, STAU2, LPP, CD163, ZNF708, SEMA3C, XKR4, STAT2, PYGO1, TUBE1, PHLDB3, PLA2G15, LMO7, KCTD18, SPAG16, GPALPP1, MCM4, CTSH, ABCC9, ELL3, PTBP3, ANXA11, METTL6, KCMF1, CBX5, MAGIX, PLP2, ALDH1A1, PGGHG, ZBTB37, SPAG5, RGS17, GREB1L, GFOD1, IGFBP6, CBX1, BTBD19, MOK, FAM107B, HEMK2, IFT20, GATAD2B, SEMA4C, MAPK13, DENND1C, CMSS1, TXNRD2, LAMTOR3, EIF3H, DNAL4, MTX3, AP4S1, VAMP3, MTHFR, SIAH3, GALNT16, SGCE, CDH4, CSRNP3, TRIM9, STS, CHRNA3, SUSD5, DOC2A, CNIH4, NME7, TRIM17, NTNG2, GOLM1, GNL3, RABIF, KLHDC10, LSAMP, SGCZ, SLC35E3, TRAF1, ARMC10, C1orf21, ENDOD1, RDH5, LRRC53, CDC42, STX7, YWHAB, UBXN7, ALPL, FES, CPNE5, PLK4, GPX7, STK4, LRRC9, CENPT, PFKL, DIRAS2, REPS2, GRB10, APBA2, CRIPT, FAM131A, FAXC, ITGB7, COPS7B, NDUFB10, LYSMD3, GEMIN6, THSD4, MSANTD1, CPT1B, OPCML, PARVB, RASSF2, ZNF433, PDE10A, RAB24, EIF2B1, PRR16, NME6, RAB11FIP4, ACOT11, NTPCR, LIN52, CRB1, KRABD2, ECHDC2, CDK6, CD68, LMO3, MBOAT2, PLPP5, ANKS3, RELL1, THEM5, KCND3, DLC1, TSPAN1, RAP1GAP2, USP44, AHRR, CEP15, JAZF1, NUP43, PSMG4, SPATA6L, P2RX4, NDNF, FGD5, SOX4, RPL8, RTN4IP1, NTRK3, SHOC1, SPNS1, CCN1, C7, TENM3, SNX6, BID, MOB3C, HEATR5A, HDHD2, METTL8, FBXL20, RIMKLA, ZDHHC1, PLA2G4A, LRP11, OGFRL1, GMIP, SLC2A13, SPG7, SNAI2, DAO, EPDR1, APOBR, QTRT1, CHD1L, CLNS1A, TCAIM, ZNF23, CAMK1D, FEN1, IKBKB, TUBB6, CHST9, UVSSA, ADAMTSL3, SLC4A9, GLRA2, DCTD, LSM12, GLCE, CRTAP, ILDR2, LSM6, C16orf89, ERGIC1, BMP2, RORA, CEP131, DCBLD2, SUPT3H, FHIP1A, MRPL46, PDIA6, ZNF410, DSTN, C9orf72, LAMB1, RPRD1B, DHDH, HK2, PTAR1, FBXO10, RAD1, SLIT2, RRP15, ITGA10, MTHFD2L, KCNH7, REEP5, FAM161A, C1QBP, SYNE2, BNIPL, TRIM13, LDLRAD4, ANKDD1B, IFNLR1, SDSL, MMGT1, C16orf46, SLC35F5, EPM2A, DCP2, MID1, WFDC1, HNRNPA2B1, CA2, CDCA7L, RASSF7, RBFOX2, NEBL, SMAD4, ADAM33, INO80E, SLC9B2, FITM2, CCDC30, NME9, LONRF2, KCNA2, GABARAP, SNN, LTBP4, WNT2B, CA9, KCTD14, SLCO4A1, ICAM1, MAPK6, C7orf25, MTRF1L, PTPN18, STN1, CD47, FBXO7, DUSP22, TOP3B, NUDT21, MTERF2, TXNDC5, GK5, TMEM144, TMEM65, UQCC2, AKAIN1, CYP2R1, METTL14, DDX25, LNP1, CREB3L2, GNB4, GJC1, PPIB, DENR, TTC4, HDGF, HSBP1, MSS51, PCMT1, MINDY4, ANKRD28, FAM167A, CALM1, STUM, MRPL38, GLRX, ADCYAP1, DCUN1D5, ZDHHC2, CEP20, IDUA, TAF9B, NHSL2, SLX4IP, SLCO1A2, GALNT6, TMEM229A, CTSB, SMAD2, RAB15, LDLR, SYNE4, RNF115, MALT1, ZFAND5, MTMR3, LRRC75A, LUC7L3, CLVS2, PPP1R3G, CNOT7, PCGF5, ZCCHC24, ALCAM, CDH10, BPGM, HEBP2, FBXO16, RNF144B, TBX18, HMGCLL1, TMED5, SLC35B4, TMEM138, RLIG1, NDUFA10, SLC39A1, FOXK1, SLC30A4, CFAP221, RGCC, FGF14, TMTC4, C22orf23, C4orf33, PKIB, SGCD, ARHGAP22, AKR1A1, YIPF4, SHISA6, TLE2, MAX, PACRGL, MET, UTP20, RNF144A, KCNQ1, C1QB, THAP6, C1QTNF12, CAVIN3, ZNF740, COA1, SYNC, NFIA, RAB3IP, ANKH, IMPA2, GJB2, CIMAP1B, IL34, CBFA2T3, KCNN3, DIPK2B, RNFT2, EIF3L, CABP7, MCFD2, ZFPL1, SOCS7, GPR12, ENOX2, NMT2, UTP4, SREK1IP1, TP53INP2, OAF, SCRN1, TAGLN, WDR49, SAMD12, SRSF4, ADARB1, TIAM2, ZNF124, CYP17A1, GOLT1B, OPA3, SLC26A8, NSUN3, EPHB6, ENTPD7, GABRA2, MAMDC2, RHOJ, DNAL1, SH3BGRL2, OGN, RPS11, CDC42SE2, MAPKAPK5, OGFOD2, ZFP36, ATP11A, EIF3F, GCK, MRPS30, MRPS25, NR2C2, KCNT2, PTP4A1, MCTS1, TNRC6A, TMEM127, KSR2, INTS6L, C2orf68, CCDC125, METTL25, TRIM44, PANK3, BCAR1, MAD1L1, FAM53B, PSD3, GNG4, RASSF4, SRPX, SLC3A1, UBL3, PRRX1, CHKB, NEIL2, TCEANC, MSI2, UBTD2, RCBTB2, JOSD2, CEP57L1, DDR2, CREBL2, CHDH, PGLYRP1, NOB1, NSL1, L3MBTL4, XKR8, SATB1, GCLC, NEK7, AVPR2, PLCD4, PRMT2IP, MAPK1, CCDC57, PCBD1, CA12, URB2, AGT, TBCD, TBC1D16, RACK1, SHISAL1, RNF150, SH3PXD2A, MED29, ATG12, HNMT, LDLRAD3, DDX47, HINT2, AK9, BEGAIN, CACNA1I, RPS6KA5, GVQW3, PLEKHB2, CDS2, MARCHF11, MKX, CD83, GLS2, EMC6, PRCP, CCDC18, TPMT, ZFAND1, DSN1, THTPA, AGPAT4, MATK, ACAD11, RNF24, EIF4A2, POU2F2, ZNF664, TGFBR1, DMTN, CCDC82, MNMIP1, ARL5B, TMEM33, TRAM2, ATP8B4, S100A6, ESR2, COBL, LRFN2, CADM2, CAPZB, RBM22, SLC39A14, ITGB3BP, ANGPTL2, HPS4, MR1, UBTD1, TMEM232, TTC12, ABCC3, FAM3A, WIPF3, ITGAV, GPR87, GDAP1, STOX1, PRC1, NPPC, VSTM4, RAB2B, AQP4, PRKN, GAPDHS, TMEM18, RFX3, SGSM3, DNAJA1, CHTF18, AMPD3, LYRM7, NAALADL2, WDR27, VGLL4, IRAG1, CD274, PRKAA2, MAP3K20, PPM1L, SYT1, SLC45A1, GFPT2, SDK2, RAB33B, RASGRP2, TTC32, SKAP2, TREM2, SLC49A3, RSPO2, C15orf61, FUT9, GATM, SLC7A11, FAM227B, ZNF559, CD46, CORO1A, IL10RA, ITGA2B, CAND2, EEIG2, RCAN3, KLF8, SLFN5, NTMT1, ARSA, SYN3, RGS11, PRKAG2, SEC22C, FH, CREB5, DTWD2, EXOG, EFHC1, CFAP157, PGRMC2, RB1, BASP1, LRIG1, CYB5D1, TMEM163, ZACN, ST8SIA3, PTPN14, UBXN2A, SLC41A3, NME5, SAR1B, NIPSNAP3B, DISC1, PELI2, SGTB, CTDP1, RAD54B, PUS7L, RPA2, TSPAN9, ESR1, SLC22A13, IMMT, MGAT4A, SFR1, EWSR1, ROBO2, GSTZ1, KAZN, CPLANE2, HSPA5, OGG1, DPH6, TSEN15, RALYL, CFAP119, DESI2, CFL2, VSNL1, RAB31, RAB3C, PPP2R5E, RIMS4, PGPEP1, CNNM1, DTWD1, LRRFIP2, CCDC134, MXD1, MPHOSPH6, ZNF573, CACUL1, B4GALT5, LRP2BP, ZC3H3, RNASEH2A, AP5M1, PLXNC1, ZNF397, KIAA0408, CACNG8, SLC39A9, CDC42BPG, GRIK1, CRELD2, DNMT3B, CYBB, CRELD1, SLC26A3, UQCC1, LIAS, HS6ST3, PLXDC2, GPRIN3, PIR, TEK, ZC3H8, CRACR2B, TBL1XR1, SRRM4, PRKCA, SYNPO2, OPRL1, ELMOD2, BCAS4, LARP6, TMEM229B, CLSTN2, GPATCH2L, GHRL, BSCL2, HIRA, OTX2, HDGFL3, VSTM2B, SMARCD2, JAKMIP1, CD164, RANGRF, SMC6, TAF11, DAZAP2, FBXL12, RNF114, ABLIM1, CREB1, MAP2K6, MORN1, VTI1A, BTG2, OTULIN, ZFAND4, SNTB1, TXNDC17, BEX4, TMEM120B, DGKH, GRB2, BSPRY, LRRC26, FMN1, ICA1L, SLC30A7, SLC1A2, STK32A, KANK3, DGKG, ACER3, XRCC1, RPAIN, EIF3E, ITGAX, SLC43A2, CD4, TRDMT1, FAM89B, SPTLC2, OMD, NUDT16, CDC6, HSD17B11, PRR5, RAB3B, CDYL2, MSRB2, NKD1, CLDN20, AGPAT1, ROBO1, ZNF385D, CDC42SE1, GAK, LPCAT1, CHRNG, SMAD3, KBTBD12, TCF7, CDYL, RAD52, PTRH1, RAB30, ASIC4, NSG2, PDXK, CEP78, CTNND1, POLR2H, VWC2, LIN7A, CARD19, ACVR2B, ZNF516, METTL5, EPB41L5, UNC13A, SCRG1, IGSF1, ZNF214, PIGL, ADAMTS17, KY, ACADS, POU2F1, N4BP2L2, FHOD3, ABR, GABRG3, BAG3, RALB, PAG1, CSTPP1, PDE8A, NRSN2, LIN37, CIITA, FGFRL1, SLC35G1, UBE2K, ZDHHC21, PDZD2, DDAH1, TMED8, MANBA

Column: media-10.xlsx-EdgeR_vs_EVEE-HvM_LLH_EdgeR
Genes (1716): ERC2, ZFAND3, MEIS2, KANK4, GDPD5, SORBS3, ESRRB, ADRA2C, KCTD18, ZNF397, ATXN1, CIMIP2B, TEK, TBX18, C8orf34, DLC1, CDC42BPG, NPY1R, GATM, CYP39A1, GEMIN6, MYO15A, BID, ZNFX1, PRKCA, GOLT1B, IBA57, DNMBP, GABARAP, FAM161A, CASP6, AJAP1, SLC7A9, PECR, FBXO16, CMYA5, CFAP157, EPM2A, CNOT7, GDF10, RGS9, C22orf23, PRR16, NCF2, STAT6, CFAP99, FBXO45, KRABD4, CLN3, SRSF4, KLF13, MTERF4, MMGT1, MVD, TMEM33, TBC1D16, CCDC154, FUT9, NSG1, RASGRP1, TREM2, NME6, HPS4, NME9, CCDC73, SOCS2, CHL1, BAG3, STUM, ELL3, FHL2, SNX15, C1QBP, DENND1C, RBFOX2, SPNS1, CYTH1, FBXW9, PRSS36, NDUFV2, CREBL2, SLC4A9, DCUN1D5, SYNPO2, CDK6, ROBO2, ACER3, SLC22A13, MCTS1, LMO3, CPSF3, CDON, AGPAT1, FANCE, MFAP4, RNF114, LDLRAD3, POLQ, DOK1, ZNF16, FGF14, FYCO1, GPR87, CHCHD7, COMMD2, MXD3, LYAR, IGFLR1, DNAJA1, TEKTIP1, MST1R, ENPP2, IFFO2, PRDX6, SCD5, PRRX1, PRKAG2, IL10RA, ITPR2, GNL3, VSNL1, SYNE4, ANGPTL2, DHX36, ITGBL1, VAMP4, LRRC23, CASQ2, INCENP, FOXN2, DZANK1, TRIM13, DEGS2, WFDC1, GLS2, THPO, ALOXE3, ACTA1, JPH1, MCM4, MAP2K6, STAC2, PPP6R1, CDKN2B, EWSR1, ZFAND4, SYNC, ZNF394, CHRD, ATP13A2, PCBD1, PLK4, CYP1B1, SLC41A3, ALCAM, MXD4, DNPH1, MNMIP1, KLHL13, NINL, RASSF7, GINS1, CD4, AVIL, LIAS, SEMA3F, NEIL2, RAP1GAP2, HDAC10, NXPH3, WNK4, IMMP2L, DMTN, ELMOD2, IDUA, RELL2, MSS51, ADAMTSL1, NCAPG, RNF150, CRK, USP45, C1QTNF12, HDGFL3, SS18L1, TRIM67, LDLRAD4, PAG1, STIL, MGAT4A, L3MBTL4, NEMP2, RDH5, FIRRM, ANKRD31, TMEM138, ITPKA, NDST3, SLC43A3, RHBDL2, LSM12, FSD2, RAB22A, GRB2, ARMC10, LDAF1, MDGA2, CD68, KIAA0408, CFAP68, NONO, CDH23, ZNF689, OLFML2A, RUSF1, NTRK3, CHPF, SAMSN1, DTX3L, RTKN, LRRC45, FBF1, LTBP4, CPNE5, HMGCLL1, CRIPT, RIMS3, NUBP1, C18orf54, TBCD, DGKH, XPC, EIF2AK2, NDST4, TRDMT1, TRIM44, PROCA1, DNMT3B, ZNF23, EPS8L2, SLC30A4, KCNC2, PRRT4, GLRA2, SYT1, PGBDF, MR1, DAZAP2, LYSMD3, GFOD1, C7orf25, GLCE, TUBE1, TSPAN1, ANKEF1, FH, CHD1L, TFAP2E, NETO2, CFAP119, DTWD2, C16orf89, CAMK1D, STAB1, TGFA, BTBD19, ADAMTS17, SHISAL1, LOXL3, ANKMY1, ZNF358, CIITA, TMEM229A, TBL1XR1, TRAM2, NSL1, EIF3H, ARHGEF28, CORO1A, MARCHF11, SYDE2, ALS2CL, NRSN2, KANK3, TOR1A, HPF1, NSUN7, STAC, SLC30A7, NSG2, ABHD13, OGG1, ZNF668, STX19, TMEM131L, C1orf56, FBXL20, COL9A1, GGA2, THAP6, SERPINB9, HIRA, HEMK2, PHKG2, GALNT6, FASTKD1, MX2, OPCML, OGFOD2, BLOC1S6, TMEM18, MCUB, CLSTN2, IGFBPL1, CAMKK1, FAM186B, TP73, LMBR1, JAZF1, TAPBPL, SLC45A3, GLRX, EARS2, CD40, DNAL4, RNF180, ACADS, PROB1, SLC4A5, GPR155, RPAIN, FAM107B, ZFPL1, ZNF184, NFIA, REPS2, PRDM1, RGCC, RASSF2, PTP4A2, PARVB, PRR35, NES, MEF2D, SLC38A1, LDAH, GREB1L, NOC3L, UQCC2, HEATR5A, TRIP10, PLCE1, PFKL, KLHL4, B4GALT5, DSG2, BRI3BP, ALPK1, FBXO7, CHDH, TMEM229B, FAM168A, ACTN3, PLA2G7, SLC6A9, SLC25A34, VIL1, CYYR1, STAC3, CA2, CREB3L2, TCF7, MBOAT2, TMEM232, TAX1BP3, IGFBP6, SMTN, PALS1, HHIPL1, GRID2IP, IFNLR1, NHSL3, C2orf68, ANKDD1B, KSR2, CCDC157, METTL14, HNRNPA2B1, ADI1, JAKMIP1, LAMB3, LACTB2, ABCC9, CYBB, FOXK1, ANKRD28, VSTM4, BEAN1, C16orf46, ASXL3, MAFG, PSD3, CATSPERG, NLRC3, TFB2M, ETNK2, HSBP1, ZDHHC2, UGGT2, EIF2AK3, SRXN1, SPAG5, PDIA6, MXD1, RPL15, RAB11FIP1, DESI2, DCTD, SMAD2, EVPL, KCNIP3, NEK7, CTDSPL, THBS2, ZIC3, PJVK, ZNHIT2, ATP8B4, RTN4IP1, MSRB2, CYBA, RETSAT, CIART, OPN3, LCP2, TLK2, DNASE1, TRADD, C9orf72, LSAMP, LETMD1, KIF26B, TTC4, BRCA1, GPSM1, ITGA10, CTNND1, IL34, SMAP1, PTPN14, CA12, MOB3A, CSF2RB, SIKE1, POLE, SLFN5, KCND1, ZNF559, VEGFD, AMOTL1, DPH6, RERG, MYO5C, ILDR2, SLC45A1, FRMPD1, TMEM120B, MASTL, NME7, MCFD2, SLC26A2, ECHDC2, PYGO1, SPMIP6, NAA40, LRRC75A, SGCD, SAMD12, HTRA1, SLC23A3, URB2, AKAP3, RFX3, CRELD1, OGFRL1, ASH2L, LRRC46, ADA, CFAP221, SIMC1, BSCL2, ITGA8, ICAM1, TAF8, GEMIN4, SLC4A2, DISC1, MAD1L1, HSD17B11, POU2F1, SDSL, CISD2, GVQW3, ECE1, RAB21, SRR, RSPO2, MOK, KRT10, IKBKB, B4GALNT1, MALT1, NTSR2, AKT2, TAF13, CCNP, SPTLC2, RLIG1, CEP131, DENR, DCLK1, SEMA3C, CCDC82, YIPF4, TCEANC, AMPD3, YWHAB, PNLDC1, SIAH3, XKR8, RNF144B, ENDOD1, MTX3, PI16, RCBTB2, RORA, HS6ST3, SGPL1, SLC7A11, STAU2, MAPKAPK5, CPLANE2, C16orf95, PHF24, CALCRL, LPP, PDZD2, NUDT16, SERBP1, POGLUT2, ADAMTSL3, XRRA1, AK9, ZNF410, SLC35B4, COL6A6, EIF3L, CD47, MAPK13, BMF, VGLL4, APLF, HSBP1L1, TSEN15, HYAL3, CDH4, WNT2B, RAD54B, CPT1B, CDCA7L, ANAPC1, HEBP2, CCNQ, TMEM65, GPR12, ANO5, CALM1, FRAS1, XRCC4, FBXO10, KCNJ10, PPP1R12B, SCRG1, UBXN6, COL13A1, KCTD14, PAWR, INTS6L, NRIP3, GCLC, ACVR2B, UBXN2A, ZNF750, FHOD3, PLXNC1, CHKB, CREB1, DNA2, SELENOM, UBXN7, TMEM106B, RPRD1B, BEST4, GMIP, PIGL, HK2, PRCD, BCAS4, DDX47, GABRA2, AK1, RYR3, BRF1, HACL1, TRIM9, ZNF124, TLR7, UTP20, PDPN, FAM3A, ACAA2, LRRK1, GAK, EME1, COL4A1, SPSB1, QTRT1, HELB, CTDP1, TMEM132C, VXN, GPX7, COLGALT2, ADGRL2, GPATCH2L, PLXDC2, ZFAND1, CEP57L1, DPF1, VAMP1, CA9, ARSD, ADAT2, RB1, ABLIM1, DGAT2, RBX1, RAB8B, CCDC30, TSPAN18, SLC24A1, LOXL2, CARS1, HDHD2, LRP11, AKAP19, RCHY1, DTYMK, SCUBE2, TMCO6, METTL6, ADAMTS18, ADGRA2, SLC3A1, MICAL1, EIF3E, MRPS18A, PLA2G4A, CD99L2, SNX22, GALNT16, RPUSD1, P2RX4, SNX6, AZIN2, DNAI1, CTSH, PDGFRL, KLHL35, NBN, CDYL, SKAP2, ZDHHC1, TNFSF9, SHOC1, ENOX2, RBM22, SPEF2, BRMS1L, ADGRV1, WNT7A, DIPK2A, ITPR1, STK4, MID1, LZIC, MTRF1L, DCX, IMMT, CFL2, LRRCC1, GASK1B, CNTN5, REEP4, XBP1, AMH, CLIC3, ROBO1, RNF24, MECP2, CDH10, SAP30L, ZNF740, EIF2B1, DQX1, PENK, SRRM4, WNT5B, NKD1, CDC20, NCAN, DCUN1D4, UAP1L1, KCND3, ZDHHC21, CIMAP1B, PRX, EPDR1, ATP11A, RAB30, SLC5A5, ST8SIA3, PRC1, PSMB10, MDGA1, IGFBP2, MFNG, TIMELESS, MAZ, BNIPL, KCTD2, PTBP3, ORC1, RRP15, ASIC3, HDGF, MTMR3, SGCZ, SLC1A2, C1QTNF1, FAM89B, UTP4, PUS7L, EMILIN1, KCNQ1, FGFRL1, GDF11, FMN1, MYBPC3, BEGAIN, GRB10, NMT2, C7, TMEM185B, GRIK1, NR2C2AP, B2M, NUDT21, SLC35E3, GABARAPL1, FBXO36, DPYSL3, TEP1, SHC3, NQO1, PPIF, ABHD3, CEBPZOS, ANGPTL6, CEP78, SCML2, GABRG3, PGCKA1, PLP1, HINT2, LNP1, CEP15, CCDC125, ART3, PROS1, MGLL, CTDSP2, PDZD4, ING1, STK10, SLCO4A1, KNSTRN, PPIB, PGGHG, ESR2, SH3BGRL2, A2ML1, RABIF, TACC1, DDAH1, CCDC18, MYBPH, RPS21, TRAF1, ANKH, DOK6, STK32A, C1QB, TF, POLR2H, TANGO6, RAB6B, KLHL33, ZNF227, TPM2, GASK1A, CELF2, EYS, CD22, ALDH1A1, RAB3IP, MYC, GARRE1, SAC3D1, AMPD2, CDC42SE1, SLC37A2, ARSG, LIN52, ST3GAL1, SLC43A2, CLDN20, RIN1, NDUFB10, CD44, SPP1, GNB3, GAS7, LCA5, STS, CACNG3, ATP6V1C1, TSPAN9, CHST15, EMCN, KCNJ16, SLC2A13, METTL5, SCN3B, CHP1, ANKRD16, GLB1L, MAMDC2, CCDC152, ERGIC1, FBXL12, PLIN3, DTWD1, DNAJC5, LINGO1, PKIB, PLA2G15, SPMIP1, LUC7L3, PGRMC2, ZNF254, ALPL, SLIT2, CAMK1, MAGIX, CAMK1G, KCNH8, AGPAT4, CRELD2, RIN3, PKMYT1, LRFN2, QSOX2, FXYD6, CAPZB, PRKN, CDK8, SNAI2, PSMG4, DCBLD2, ACBD6, ULK3, CTSB, PCDH8, GLIPR2, FOXP3, CSTPP1, LRRFIP2, KLC3, VTI1A, ARHGAP22, CDC42, PPP1R3G, ZDHHC3, ITGA9, ANKRD23, KDELR1, NID1, RNASEH2A, AHCTF1, ELK3, RPS28, PLBD1, LSM6, HSF5, FKBP7, DNTTIP1, PLEKHB1, KCNS3, PLEKHA7, PRR5, ZNF711, CYBRD1, TMEM74B, ESCO1, TMEM163, MGMT, FCSK, RAD1, SYTL4, MATK, DNAI7, P4HA3, ACOT11, TMED5, MRO, LIN7A, FAM227B, GJB2, JAM3, LPCAT1, DAB1, LTBP2, CENPP, NOL4L, DUSP22, RNFT2, SLC44A3, KLF8, SNRPC, ITGB7, GLB1, KLHDC10, STN1, PXDN, TXNRD2, GAPDHS, EBF4, RPL8, MRPL38, NTNG1, ABCG5, TM6SF1, SUSD5, ATP6V1B1, SATB1, SH3YL1, LRRC53, SLC39A1, WDR49, DNAH7, TENM3, CNTRL, FAM174B, KCNT2, SLA2, CCNJL, RACK1, ANP32E, CACNA1I, CPNE8, PLAAT1, RAB4A, TENM2, TCAIM, KBTBD12, TYMS, MEGF8, RPS11, ZCCHC24, COL6A2, CD46, SLCO1A2, HPS1, CDC25A, DGKG, EEIG2, PKDREJ, FAM219A, SLC35F1, EXOG, BEX4, ZFAND5, RANBP2, OTX2, GCK, GOLM1, FMOD, KCNA2, MVP, TAB1, PGPEP1, PLEKHB2, SOWAHB, TAGLN, SERINC5, ZNF77, UEVLD, POMP, TICRR, MANBA, ITIH2, CPM, OTULINL, SMARCD2, MYADML2, DDX25, DHDDS, CDK15, NEURL2, EIF3F, CEP44, MAPK1, ELAVL3, SDCBP2, TP53INP2, KRAS, OPA3, MED29, RNF128, CHRNG, TCEANC2, SLC35G1, NFKBIZ, CYP17A1, POLR2E, ASIC4, VWC2, RHOJ, IRF3, ALDOA, SOX4, MOB3B, ZNF575, NDUFA10, SMAD3, CHST9, BCAR1, TMED8, MAP1A, WIPF3, TNFRSF1B, HTR2B, TUBD1, LDHD, AGA, ING5, ATG4D, RAB26, PODN, ADISSP, CRACR2B, DRC5, ZNF708, PANK3, ROBO3, NTNG2, RAB24, CDH13, GPAA1, SLC5A2, OPRL1, PALLD, CENPO, COX11, CCDC57, FHIP1A, DAPK2, GPR146, AMZ2, LIPG, MYBPC1, METTL8, SLC35D1, PRCP, TXNDC17, OTULIN, KCMF1, RAPGEF5, MAN2B1, PIR, NHLRC3, PDE6C, NHLRC1, TMEM192, TAF9B, TPX2, AP5M1, ENTPD7, NME5, NR2C2, CDS2, PRMT2IP, PTP4A1, ATP6V1C2, CCNG2, REEP5, USH2A, ZNF573, SH3BP2, C5orf34, CLNS1A, PRKAA2, MCF2, CDC6, RSKR, TAF11, SLC35D4, MTA3, FAM167A, HSD3B7, TXNRD3, CADM2, TANC1, RNF144A, UVSSA, LARP6, NTPCR, OSMR, LCA5L, ITGB3BP, MRPS30, ELOVL7, LAMTOR3, TBC1D2B, SLX4IP, NEXN, SLC7A8, DRP2, RNASEL, ZNF516, DSTN, RCOR2, CENPM, OSBPL10, SNX32, CSRNP3, THEM5, INSM2, PYGM, SGSM2, FOLH1, GK5, FHL5, MRPS25, ITGA2, ZNF414, VSIG10L2, KRABD2, OAF, PCMT1, CHAC1, EMC6, RCAN3, TLL2, FAM131A, HSD11B1, PLOD2, BEST1, PLPP5, CD80, TPCN1, FKBP1A, DSN1, LIN37, TMEM61, JAM2, ZC3H3, CDK19, GLTP, TFIP11, CARMIL2, CHST8, ITGAV, MPHOSPH6, EPHA8, NHSL2, SCRN1, RIMS4, ADCYAP1, EXO5, PGLYRP1, NEFL, SRPX, SYNM, N4BP2L2, LYPLAL1, TLCD5, IFT20, MAX, PBLD, VIPR1, LAMA4, XRCC1, WDR54, PTPRO, SLC47A2, VSTM2B, PLA2R1, RND2, KCNH7, RNF115, PHLDB3, ABCA1, CRTAP, EDN3, SYN3, CXCL12, CNIH2, SHISA6, PIWIL2, GAS2L3, SDR39U1, ESYT3, UBE2K, ZFP92, ADAMTSL2, FITM2, CD164, NSUN3, RDH12, MTHFD2L, PLP2, EFHC1, HLCS, SDC4, COBL, TREH, CARD19, SEC22C, TMEM132D, G0S2, GATAD2B, LAMB1, DIPK2B, CAVIN3, SKOR2, BBOX1, SH3PXD2B, VAPA, CCDC175, MAOB, STX7, STAT2, GRAMD1C, TGFBR1, NAGLU, DYNC2I2, ZIK1, GLDN, RAB33B, ACAD11, ANKS3, ABR, GFPT2, ANAPC2, HMCN1, PCDH7, ATF7IP2, SLC9B2, NUP43, DNAL1, SH3PXD2A, SLC6A7, PCP2, PXDNL, RELL1, TIAM2, PPM1L, RANGRF, TGFB1I1, MSI2, C4orf33, UBL3, ZFHX4, OIT3, DGKZ, NTMT1, CD276, SPG7, USP44, SLIT1, COL5A1, P4HA2, AP4S1, TBC1D8B, RALB, DDR2, BIK, ATG12, NLRP3, NOS3, LSM10, PCSK9, SOCS7, UBTD2, AVPR2, GPSM2, NMNAT1, CCDC134, MOB3C, GEM, RAB3C, SLC49A3, SNN, UCK2, CENPT, AQP4, RIMKLA, LRP2BP, DNAH1, SGSM3, DLEC1, CLHC1, GPRIN3, TTC12, MAP7D3, YEATS2, AHRR, TXNDC5, EFNA5, PTRH1, SLC26A8, HYDIN, C1orf21, HSPA5, PRG4, PTPN5, EPB41L5, NAALADL2, SCARF2, PLCD4, KATNAL2, RPS6KA5, TRIB1, SNAPC1, DAO, DACT2, CDYL2, PRICKLE1, ENO4, VAMP3, SUPT3H, CCDC15, RAB11FIP4, TMEM144, CD83, CABP7, CYB5D1, N4BP3, LRRC9, GGT5, ODR4, UBTD1, DNAH9, FAM107A, SLC39A9, ADAM33, MIPOL1, CDV3, CNNM1, AGT, MICALL2, RUNX1T1, PACRGL, SNTB1, TAF1A, BASP1, RAD52, CLVS2, SFR1, GPALPP1, CD163, TPMT, ADA2, PEX11G, MEGF6, GABPB2, MTERF2, SNRNP48, MKRN2OS, RASGRP2, MRPL46, AGBL3, ALPK3, MGAT4C, MSANTD1, AKNA, MKX, FES, ZFP36, ZNF385D, CBX1, PPP1R16B, GHRL, CCN3, POU2F2, SH3RF3, NGFR, LURAP1L, STOX1, CNKSR3, SREK1IP1, NOB1, JOSD2, SGCE, ARSA, SMAD4, PDXK, PROSER3, CCDC28B, SYTL1, MRPL54, HAUS7, COL28A1, S100A6, FEN1, SLC25A43, BANK1, COA1, ZBTB37, SYNE2, OMD, GABRB2, ATP1A1, LEMD1, AKR1A1, CREB5, KY, KAZN, PER1, RHBDD1, LAMC3, SVIL, GSTZ1, SYT12, COPE, THTPA, OGN, DNAJB7, CHAD, CCNA2, XKR4, NPPC, CMTM3, GNG4, BRICD5, EPHB6, IL1RAP, CNIH4, CHRNA2, BMP2, CCN1, LYRM7, TRPC3, KCNQ4, BSPRY, CCDC167, TEDC1, TMEM200C, CRB1, KCNN3, HNMT, CA14, REEP6, ZNF511, SNTB2, MEIS3, RAB3B, RAB2B, STXBP2, SGTB, CHRNA3, ABI3BP, GPR68, RALYL, SIPA1L2, ANXA11, ZACN, CMSS1, PCDH12, PDE10A, SAR1B, LOC730098, CEP72, DIRAS2, IGSF1, ENOX1, LRIG1, C10orf90, RALGAPA1, IRAG1, TNS3, COL8A2, VRK2, BCO2, TNRC6A, PCGF5, TLE2, PALS2, FLNC, RADX, WASF2, RBFOX3, CACNG8, RAB15, GALK2, HSP90B1, RSPH4A, MRPL4, C15orf61, SMC6, CDC42SE2, RAB31, ZC3H12A, HERC5, SLC16A5, ICA1L, MERTK, CBFA2T3, SIX5, GDNF, APOBR, ITGA2B, TRIM11, RRAD, ATCAY, HAS3, PELI2, MELTF, MAP3K20, STK38, IQGAP2, TNFRSF19, FAM53B, SLC66A1, TMIGD3, ERICH2, ZNF664, DCHS1, CD109, YIPF6, ACSL5, S100PBP, ARHGAP45, ZNF214, NECAP2, ARL10, IRAK1BP1, IMPA2, RBPMS, C20orf202, METTL25, TRIM17, CELF1, RASSF4, SLC39A14, DOK5, LIPT2, PPP2R5E, SEMA4C, PDE1A, MORN1, TTC32, ESR1, PHF7, SPAG16, KDM4A, TJP3, CEP20, RSPH1, GCKR, ADGRF4, DCP2, MTHFR, GUCD1, CCDC81, CACUL1, ABCC3, DIAPH2, UNC13A, RNF170, MTMR11, PARP3, NEBL, CDH8, CTU2, GDAP1, CYP2R1, DISP1, RAB27A, IFT57, LMOD1, FGD5, LDLR, NIPSNAP3B, TUT7, FOXRED2, KCNIP4, GRIN3A, NAPSA, DHDH, KIAA1755, VMO1, C11orf71, BTG2, CAND2, GJC1, SPATA6L, PIGP, LAPTM5, PDE8A, PLEKHG3, IRAK2, ZC3H8, CD274, PTAR1, TUBB6, NDUFAF6, RASSF3, MANF, CEP85L, MAP1LC3A, MARCHF1, AKAIN1, PTPN18, UQCC1, ARL5B, RPA2, FAXC, SLC25A20, EVL, COQ2, ST6GAL1, CEP295, ACE, KCNB1, RBBP9, COPS7B, DNAAF10, RGS17, DPYSL5, RGS11, HACD4, BPGM, EYA2, FANCA, MET, SDK2, PTCHD4, LONRF2, ITGAX, ZNF433, TOP3B, CBX5, DDX11, NDNF, LMO7, WDR27, MRAS, TSPAN11, DZIP1L, SLC35F5, ANKRD24, RBM8A, CCNC, TMTC4, GNB4, THSD4, GPLD1, C8orf33, CHTF18, ABCC2, MAPK6, MINDY4, RASL10A, CCDC22, C1S, VSIG8, SACS, IHO1, HPCA, STAR, FREM1, ADARB1, TMEM127, FA2H, PSMA2, DOC2A, ALDH4A1, C3orf70, EIF4A2, APBA2, EPHA6, LRRC26, INO80E
